Paper: PMC5857180
Source: Rummagene, which extracts columns of genes from supplementary tables. Genes are given as human symbols even where the study used another organism, and not in the table's order.

Column: mmc2.xlsx-ClusteringResults-Unnamed_12
Caption: Supplementary material
Genes (79): AKT1, ANK1, ANXA3, APEX1, AR, ARHGEF7, CAV1, CCNH, CDC42, CDK2, CDK7, CDKN1A, CDKN1B, CRMP1, CTNNB1, CYP2D6, E2F1, E2F4, EEF2, EGFR, EIF2S2, EP300, ERBB2, ERCC1, ERG28, ESR1, GRB2, HIF1A, HMGB1, HNF4A, JUN, LRIF1, MAPK1, MAX, MNAT1, MPHOSPH6, MYC, NAE1, NEDD8, NOTCH1, OBSCN, PAK1, PCNA, PFN1, POLR2A, PPA1, PRKCA, PTPN11, PTPN6, PXN, RAC1, RAC2, RBL2, RELA, RHOA, RHOC, RHOF, RHOG, RHOH, RHOJ, RHOQ, RHOT1, RHOT2, RHOU, RHOV, RIF1, RPL11, RPL5, RPS13, S100B, SOS2, SRC, TAF1, TIAM1, TLE1, TP53, TSC2, UNC119, VAV3

Column: mmc2.xlsx-ClusteringResults-Unnamed_18
Caption: Supplementary material
Genes (196): AKT1, AKT2, ANAPC1, ANAPC10, ANAPC11, ANAPC2, ANAPC4, ANAPC5, ANAPC7, AP2B1, APOC3, AQP3, ARL3, ATM, BARD1, BCL2, BCL2L1, BLNK, BRCA1, CAMKK1, CCDC106, CCDC88A, CCNA2, CCNB1, CCNE1, CCP110, CD300LF, CD5, CD79A, CD79B, CDC20, CDC23, CDC25A, CDC25B, CDC26, CDC27, CDC42, CDC6, CDK2, CDT1, CFB, CHEK1, CHUK, COPS8, CRK, CRKL, CSF2RB, DBF4, DOK1, E2F1, E2F3, EIF4EBP1, EPOR, FH, FLT3, FOXO3, FRS2, FURIN, FZR1, G6PC1, GAB1, GAB2, GGCX, GLG1, GRB2, GTF2A1, HNF1A, HNF4A, HNRNPK, HPS6, IKBKB, IKBKG, IL2RB, IL4R, IL6ST, INPP5D, JAK1, JAK2, JAK3, KALRN, LILRB2, LILRB4, LYN, MAP3K14, MAX, MCM2, MCM4, MCM6, MED17, MTOR, MYC, NCBP2, NCK1, NCOA3, NFKB2, NFKBIB, NGF, NR3C1, NTRK1, ORC1, ORC2, ORC3, ORC5, OXSR1, PAFAH1B3, PDK1, PDK2, PDPK1, PHLPP1, PIK3R1, PKLR, PKN2, PLCG2, PLK1, POLR2A, POLR2B, POLR2E, POLR2F, POLR2H, POLR2K, POLR2L, PPM1A, PRG2, PROZ, PTGS2, PTPN11, PTPN6, PTPRC, RAB1A, RAB3D, RAC1, RAC2, RAC3, RAPGEF1, RELB, RHOA, RHOB, RHOBTB1, RHOBTB2, RHOC, RHOD, RHOF, RHOG, RHOH, RHOJ, RHOQ, RHOT1, RHOT2, RHOU, RHOV, RPL11, RPL7, RPL7A, RPS13, RPS14, RPS18, RPS27, RPS3, RPS4X, RPS5, RPS6KB1, SERPINB9, SGK1, SH3BP2, SHC1, SKP2, SMARCA5, SMC1A, SNRPN, SOCS1, STAT5B, SULT2A1, SUMO1, SYK, TAB2, TAF1, TBK1, TENT5A, TNFRSF1B, TOPORS, TP53, TP73, TYK2, UBB, UBE2C, UBE2D1, UBE2E1, UBE2I, UBE2M, UBL7, UNC119, URI1, UROD, VEGFD, WDR12, WNK1

Column: mmc1.docx-0-Gene_Names
Caption: Supplementary material
Genes (72): ADAM17, AKT1, AKT2, APEX1, ATP5IF1, CAV1, CCNA2, CCR4, CD274, CD44, CD9, CDK2, CDK6, CDKN1B, CDX2, CREB1, CXCL8, CYP2D6, E2F3, EIF5A2, ERBB2, ERCC1, FBXO8, FOXO1, FOXO4, G3BP1, GKN1, HGF, HIF1A, HMGB1, HPSE, HSD17B2, HTRA1, IGF1R, KRAS, LPCAT1, MET, MKI67, MMP14, MMP9, MTOR, NEDD9, NFKB2, NOTCH1, NTS, PAK1, PFN1, PIAS3, PIK3CA, POSTN, PTEN, PTPN6, RAB40B, REG1A, RHOA, RUFY3, RUNX3, SIRT1, SOX11, TERF2, TERF2IP, TFAP2E, TOB1, TP53, TPD52L2, TWIST1, UBE2C, VEGFC, VEGFD, VEZT, WNT5A, ZEB1
